Paper: PMC8007147
Source: Rummagene, which extracts columns of genes from supplementary tables. Genes are given as human symbols even where the study used another organism, and not in the table's order.

Column: KADI_10_1900497.nxml--Gene
Caption: using free Primer-BLAST tool [17]. All primers used are listed with their sequence in **Table 1**  Primer sequencesTBC1D1TBC1D4B2MSDHAUBCHPRT1TFRCLEP
Genes (8): B2M, HPRT1, LEP, SDHA, TBC1D1, TBC1D4, TFRC, UBC
